Paper: PMC4912396
Gene lists read by software from the paper's tables and supplementary files (Rummagene). Names were converted to human gene symbols, whatever the organism studied; row order is not kept.

Column: v1.xml-Table_1-Gene_ID
Genes (7): FAT4, GLUD1, NQO1, SLC1A6, SOD1, SOD2, SOD3
